Paper: PMC4280677
Gene lists read by software from the paper's tables and supplementary files (Rummagene). Names were converted to human gene symbols, whatever the organism studied; row order is not kept.

Column: path0235-0014-sd5.doc-0-Gene_name
Caption: Table S2. Primers for qPCR
Genes (6): ACTB EIF5A2 LRATD2 MCL1 MYC MYCN
